Paper: PMC5837017
Source: Rummagene, which extracts columns of genes from supplementary tables. Genes are given as human symbols even where the study used another organism, and not in the table's order.

Column: v1.xml-Table_1-Yeast_genes
Genes (5): PPARD YAP1 AIF1 AVPR2 KCNJ6
